Gene lists read by software from the paper's tables and supplementary files (Rummagene). Names were converted to human gene symbols, whatever the organism studied; row order is not kept.

Genes (5): ID1, ID2, ID3, PAEP, UCN3
Column: foods-13-03924.nxml-Table_2-Sample

Paper: PMC11640933
